Paper: PMC13803986
Gene lists read by software from the paper's tables and supplementary files (Rummagene). Names were converted to human gene symbols, whatever the organism studied; row order is not kept.

Column: v1.xml-Table_1-Enzyme
Genes (5): PLOD1, PLOD3, COLGALT2, PGGHG, COLGALT1
